Paper: PMC12375675
Source: Rummagene, which extracts columns of genes from supplementary tables. Genes are given as human symbols even where the study used another organism, and not in the table's order.

Column: fcell-13-1598794.nxml-TABLE_1-Target_s
Genes (6): ADAMTS1, NOS1, TLR4, ROCK2, IGF2, TNFAIP3
